Source: Rummagene, which extracts columns of genes from supplementary tables. Genes are given as human symbols even where the study used another organism, and not in the table's order.

Genes (17): CD79B, CD19, HDAC11, MAPK11, TRPM2, BLK, PTPN6, BTK, ITGAV, LGALS1, FGFR1, LIMK2, CD22, GABRR2, CHRNA7, TUBB2A, GABRE
Column: v1.xml-TABLE_1-Gene

Paper: PMC9724147
